Source: Rummagene, which extracts columns of genes from supplementary tables. Genes are given as human symbols even where the study used another organism, and not in the table's order.

Genes (2249): AADAT, AARS1, ABCA3, ABCB1, ABCB4, ABCF2, ABHD14A-ACY1, ABHD14B, ABHD17B, ABHD6, ABL1, ABL2, ABT1, ACAD9, ACADSB, ACADVL, ACAT1, ACBD5, ACIN1, ACOX1, ACSL1, ACSL3, ACSL4, ACTB, ACTG1, ACTN1, ACTR2, ACVR2B, ADAM10, ADAR, ADCY6, ADD1, ADGRA3, ADGRB2, ADGRL1, ADI1, ADIPOR1, ADISSP, ADK, ADNP2, AEBP2, AFDN, AFF4, AGFG1, AGO1, AGO2, AGO3, AGPAT1, AGPAT3, AGPAT5, AGRN, AHNAK, AK3, AKAP10, AKAP11, AKAP13, AKAP9, AKT2, ALAS1, ALB, ALDH2, ALDH3B1, ALDH4A1, ALDH6A1, ALDOA, ALG2, ALG3, AMDHD2, AMOT, ANAPC13, ANAPC2, ANGEL2, ANKFY1, ANKH, ANKHD1-EIF4EBP3, ANKRA2, ANKRD11, ANKRD13B, ANKRD17, ANKRD23, ANKRD50, ANKRD52, ANKS1A, ANKS6, ANLN, ANXA5, AP1G1, AP1S1, AP1S2, AP2A1, AP2A2, AP2M1, AP3B1, AP3D1, APBA2, APBB2, APEX2, API5, APLN, APLP2, APOOL, APP, APPBP2, ARAP1, ARAP3, ARCN1, AREL1, ARF1, ARF6, ARFGEF2, ARGLU1, ARHGAP17, ARHGAP21, ARHGAP24, ARHGAP32, ARHGAP4, ARHGAP45, ARHGDIA, ARHGEF1, ARHGEF15, ARHGEF2, ARID1A, ARID5B, ARIH1, ARL1, ARL10, ARL2, ARL3, ARL4C, ARL5A, ARL6IP1, ARL8A, ARMC1, ARMC5, ARMC8, ARPP19, ARSB, ARSJ, ASGR1, ASH1L, ASPH, ASPM, ASPNAT, ATF6, ATF7, ATG13, ATG14, ATG16L1, ATG2B, ATG9A, ATG9B, ATL2, ATP13A2, ATP13A3, ATP1B3, ATP2A2, ATP2B1, ATP5F1A, ATP5F1B, ATP5MC3, ATP5PO, ATP6V0B, ATP6V0E1, ATP6V1G1, ATP8B2, ATRAID, ATXN10, ATXN1L, AUH, AVL9, AXIN2, AZIN1, B2M, B3GNT2, BACC1, BACE2, BAZ2A, BAZ2B, BBX, BCAM, BCAP29, BCAR1, BCAT2, BCKDK, BCL2, BCL2L13, BCL2L2, BCL9, BCLAF1, BECN1, BFAR, BHLHE40, BICD2, BIRC6, BLTP2, BLTP3B, BMAL2, BMPR2, BOD1L1, BOLA3, BRAF, BRD1, BRD2, BRD4, BSG, BTBD1, BTBD2, BTBD3, BTBD7, BTG2, BTN3A1, BTN3A3, BTRC, BUB1, BZW2, C11orf58, C12orf57, C12orf76, C15orf40, C1QBP, C1orf21, C1orf226, C2CD2, C2CD5, C2orf42, C3, C5orf24, C6orf120, CA12, CA2, CAAP1, CAB39, CACNA2D1, CAD, CALU, CAMKK2, CAMSAP1, CAMSAP3, CAMTA2, CANT1, CAP1, CAPN1, CAPN15, CAPNS1, CAPRIN1, CAPZA2, CARD10, CARM1, CASK, CASP2, CAV1, CAVIN1, CBX4, CBX5, CC2D1B, CCDC102B, CCDC117, CCDC127, CCDC14, CCDC47, CCDC50, CCDC85C, CCN1, CCN2, CCNA2, CCNB1, CCNB1IP1, CCND1, CCNE1, CCNF, CCNG1, CCNJ, CCNT1, CCNT2, CCR5, CCSER1, CCT3, CCT4, CCT7, CCT8, CD200R1, CD274, CD276, CD2AP, CD48, CD55, CD59, CD63, CD80, CD9, CDADC1, CDAN1, CDC14A, CDC25A, CDC27, CDC37, CDC37L1, CDC42, CDC42EP1, CDC42SE1, CDC42SE2, CDC50A, CDCA4, CDCA7L, CDIPT, CDK1, CDK12, CDK13, CDK16, CDK17, CDK4, CDK6, CDK8, CDKN1A, CDR2L, CDV3, CEBPZ, CEBPZOS, CELF1, CELSR1, CENPO, CEP164, CEP350, CEP55, CERS2, CFAP298, CFAP45, CFL1, CFLAR, CGGBP1, CHAC1, CHAMP1, CHD1, CHD2, CHD3, CHD4, CHD7, CHD8, CHERP, CHIC1, CHLSN, CHMP1B, CHMP3, CHN1, CHP1, CHPF2, CHRNA10, CHST14, CHSY1, CHUK, CINP, CISD2, CITED2, CIZ1, CKAP5, CKB, CLASP1, CLCN3, CLCN5, CLDN12, CLDN4, CLDN5, CLIP1, CLN3, CLN6, CLOCK, CLPTM1L, CLPX, CLSTN1, CLTB, CLTC, CLU, CMBL, CMIP, CMPK1, CMTM4, CNDP2, CNIH4, CNKSR3, CNNM2, CNNM3, CNOT1, CNOT10, CNOT6, CNOT8, CNTN3, COG1, COG8, COL1A1, COL4A1, COLGALT1, COPA, COPB1, COPG2, COPS5, COPS6, COPS7A, COPS7B, CORO7, COX5A, CPAP, CPEB2, CPEB3, CPSF7, CPT2, CRAMP1, CREB5, CREBBP, CREBRF, CRIM1, CRKL, CRLS1, CRTAP, CSDE1, CSE1L, CSNK1A1, CSNK1G2, CSNK2A1, CSTF2T, CTDSP1, CTNNA1, CTNNB1, CTNNBIP1, CTNND1, CTSA, CTTNBP2, CUL4A, CUL4B, CUL9, CUX1, CYB561A3, CYB5D1, CYFIP1, CYP26B1, CYP2C8, CYP51A1, CYRIB, CYTH2, DAB2IP, DACT2, DAG1, DAPK1, DBNDD2, DCAF1, DCAF13, DCBLD1, DCP1A, DCTN1, DCTN2, DCUN1D1, DCXR, DDAH1, DDB1, DDI2, DDIT4, DDOST, DDX17, DDX18, DDX21, DDX24, DDX3X, DDX54, DDX56, DDX6, DENND4A, DENND4B, DENR, DEPP1, DESI1, DHCR7, DHRS13, DHRS7, DHX33, DHX9, DIAPH1, DICER1, DIPK1B, DKK1, DLAT, DLD, DLG5, DLL1, DLL3, DMBT1, DMTF1, DMWD, DNA2, DNAAF9, DNAH14, DNAJA1, DNAJB4, DNAJB6, DNAJC5, DNAJC8, DNAJC9, DNHD1, DNM2, DOC2A, DOCK6, DOLPP1, DPH7, DPM3, DPP3, DPP7, DPP8, DPY19L3, DPYSL2, DR1, DRAM2, DSC3, DSE, DSEL, DSP, DST, DUS1L, DUSP1, DUSP14, DUSP5, DUSP6, DYNC1H1, DYNC1LI2, DYNLL2, DYRK1B, DYRK2, DYSF, E2F1, E2F3, E2F7, ECHS1, ECSCR, EDC3, EDIL3, EEF1B2, EEF1D, EEF2, EEIG1, EFEMP2, EFNA1, EFNB2, EGLN2, EGR1, EHMT1, EI24, EIF2AK1, EIF2AK4, EIF2B2, EIF2S2, EIF3F, EIF4G1, EIF4G2, EIF5, ELK3, ELK4, ELL, ELP2, EMC9, EMD, EML4, EMP1, EN2, ENG, ENHO, ENO1, ENO3, ENPP4, ENTPD4, ENTREP3, EP400, EPB41L2, EPB41L4B, EPC1, EPHA2, EPHA7, EPHX4, EPM2AIP1, EPS15, ERBIN, ERC1, ERCC3, ERF, ERG28, ESD, ESRP2, ESYT2, ETNK1, ETS2, ETV6, EXD2, EXD3, EXOC4, EXOC5, EXOSC6, EXT2, EXTL3, F12, F2R, FAAH, FADD, FAM110C, FAM117B, FAM120A, FAM168B, FAM171A1, FAM181B, FAM217B, FAM219A, FAM43A, FAM81A, FAM89A, FANCA, FANCF, FARP2, FARSA, FASN, FASTK, FASTKD4, FAT4, FBRS, FBXL16, FBXL20, FBXO10, FBXO21, FBXO3, FBXO34, FBXO46, FBXO5, FBXW2, FBXW7, FCF1, FCGRT, FCHO1, FDFT1, FDXR, FEM1A, FEM1C, FEN1, FERMT2, FGD4, FGF2, FGFRL1, FH, FHIP2A, FHL1, FITM1, FKBP11, FKBP1A, FLAD1, FLCN, FLNB, FLNC, FLOT1, FLOT2, FLT1, FMNL3, FNDC3A, FNDC3B, FNDC4, FNIP1, FOCAD, FOSL2, FOXJ3, FOXK1, FRK, FRMD4A, FRMD4B, FRMPD3, FRY, FRYL, FSCN1, FUBP1, FURIN, FUT4, FYCO1, FZD2, FZD6, G3BP1, G3BP2, GABARAPL1, GADD45A, GADD45GIP1, GALNT3, GALNT7, GAPVD1, GAREM2, GAS2L3, GATAD2A, GATAD2B, GATC, GATD3, GBF1, GCC1, GCC2, GDE1, GDPGP1, GEMIN8, GET4, GFOD2, GGA2, GGA3, GHITM, GID4, GIGYF1, GIPC1, GIT1, GLCE, GLE1, GLI2, GLMP, GLRX, GLS, GLTP, GLYR1, GNA11, GNAO1, GNB1, GNG12, GNL3, GNPNAT1, GNS, GOLIM4, GOLT1B, GOPC, GORASP2, GOT2, GPAM, GPATCH8, GPC1, GPCPD1, GPD1, GPI, GPN1, GPN2, GPR180, GPR25, GPRC5A, GPRIN3, GPSM1, GRAMD2A, GRAMD2B, GRHPR, GRN, GRSF1, GSK3B, GSN, GSPT1, GSTCD, GTF2H4, GTF2I, GTF3C2, GTPBP1, GTPBP2, GTSE1, GUCD1, GUSB, H1-4, H2AC1, H2AC15, H2AC20, H2AC25, H2AZ2, H2BC11, H2BC13, H2BC15, H2BC17, H2BC21, H2BC26, H2BC3, H2BC5, H2BC9, H3C12, H3C8, H4C6, HACE1, HADH, HADHA, HAPSTR1, HAUS3, HBP1, HCCS, HCN3, HDGFL3, HECTD1, HECTD4, HELZ, HERC1, HERC2, HERC3, HERPUD1, HERPUD2, HEY1, HHIP, HIBADH, HIKESHI, HIPK1, HIPK2, HIPK3, HIRA, HIVEP1, HJURP, HK1, HMGA1, HMGA2, HMGCS1, HNRNPA0, HNRNPA1, HNRNPA2B1, HNRNPH3, HNRNPLL, HNRNPR, HNRNPU, HNRNPUL2, HOXA13, HOXA3, HOXA7, HOXC10, HOXD10, HOXD13, HPS3, HSD17B12, HSP90AA1, HSP90AB1, HSPA1B, HSPA4, HSPA5, HSPH1, HTRA1, HTT, HUWE1, HYAL2, HYCC1, IARS1, ICE1, ID2, IDH1, IDH3A, IER3, IER3IP1, IER5L, IFI30, IFITM10, IFNGR2, IFNLR1, IFRD1, IFRD2, IFT74, IGF1R, IGF2, IGF2BP1, IGF2R, IGFBP2, IGSF3, IL1RAP, IL24, IL2RB, IL6ST, ILF3, IMMT, IMP3, INCENP, INF2, ING1, ING3, INPP4A, INPP5E, INPP5F, INPPL1, INSIG1, INTS1, INTS15, INTS5, INTS7, IP6K1, IPO13, IPO7, IPO8, IPO9, IPPK, IQGAP1, IRAK1, IRAK1BP1, IRF1, IRF2BP2, IRF4, IRS1, IRS4, IRX3, ISG20L2, IST1, ISY1, ISYNA1, ITGA2, ITGA6, ITM2C, ITPR1, ITPR3, ITPRIPL2, IVNS1ABP, JADE1, JAKMIP2, JARID2, JKAMP, JOSD1, JOSD2, JUN, KARS1, KAT6A, KAT6B, KAT7, KATNAL1, KAZN, KBTBD2, KCNC4, KCNG3, KCNJ11, KCNK3, KCNN4, KCTD10, KCTD12, KCTD15, KCTD20, KCTD5, KCTD7, KDELR2, KDM2A, KDM5A, KDM5C, KDM6A, KHNYN, KHSRP, KIF14, KIF18B, KIF1C, KIF21A, KIF23, KIF5A, KIF5B, KIF5C, KIFAP3, KIFBP, KIFC1, KIFC3, KLC1, KLF4, KLF5, KLF6, KLF7, KLHDC3, KLHL15, KLHL18, KLHL21, KLHL28, KLHL36, KLHL9, KMT2A, KMT2D, KMT2E, KPNA1, KPNA4, KPNA6, KPNB1, KRT18, KTN1, LAMC1, LAMP2, LAMTOR3, LAPTM4A, LARP4, LARP4B, LATS1, LATS2, LCOR, LDOC1, LEMD3, LETM1, LIMD2, LIN7A, LITAF, LMO4, LMTK2, LOXL2, LOXL4, LPCAT1, LRATD2, LRIF1, LRIG1, LRP10, LRP11, LRP5, LRPPRC, LRRC41, LRRC4B, LRRC58, LRRC59, LRRC61, LRRC8A, LRSAM1, LSM11, LTBP3, LTBR, LTN1, LUC7L, LUZP1, LY6E, LY6H, LYPLA2, LZTS2, MACF1, MADD, MAEA, MAF1, MAFG, MAGED1, MAGED2, MAGI2, MAML1, MAP1B, MAP1S, MAP3K11, MAP3K12, MAP3K21, MAP3K3, MAP3K4, MAP3K7, MAP3K9, MAP4, MAPK14, MAPK6, MAPK8, MAPK9, MAPKAPK3, MAPKBP1, MAPRE1, MAPRE3, MARCKS, MARCKSL1, MAST2, MAT2A, MAT2B, MATCAP2, MBD3, MBD6, MBNL1, MBOAT2, MBP, MBTD1, MCFD2, MCM4, MCM7, MCM8, MCMBP, MCRS1, MDFI, MDH1, MDH2, MDM2, MDN1, MED1, MED11, MED12, MED13, MED14, MED20, MED24, MED7, MEF2D, MEPCE, MESD, METAP2, METRNL, METTL25B, MEX3C, MFN2, MFNG, MGAT1, MGAT2, MGP, MGST1, MIB1, MICB, MICU1, MIDEAS, MIDN, MIEF1, MIGA1, MIGA2, MIOS, MIS18BP1, MKKS, MLEC, MLLT6, MLXIP, MMD, MMP14, MMP9, MMRN1, MMUT, MOAP1, MOB2, MOCOS, MOGS, MON1A, MORF4L2, MOV10, MPRIP, MPST, MPZL3, MRC2, MREG, MRI1, MRM1, MRPL12, MRPL17, MRPL20, MRPL3, MRPL4, MRPL48, MRPL51, MRPS23, MRTFB, MSI2, MSL1, MSL2, MT1E, MTCL2, MTDH, MTF1, MTFR1L, MTHFD2, MTHFR, MTMR10, MTMR2, MTMR3, MTMR4, MTPN, MTRR, MUC16, MYADM, MYB, MYBL1, MYC, MYCBP2, MYD88, MYH9, MYL12A, MYL6, MYLK3, MYO10, MYO18B, MYO1C, MYO1D, MYO5A, MYO5B, MYO5C, MYOF, N4BP1, NAA15, NAA25, NAA38, NAA50, NAA60, NAB1, NABP2, NACC1, NADK, NANP, NANS, NAPA, NAPG, NATD1, NBR1, NCAPD2, NCK1, NCKAP1, NCKIPSD, NCOA6, NDC1, NDEL1, NDST1, NDUFAF3, NDUFS2, NDUFS8, NDUFV1, NECTIN1, NECTIN3, NEDD1, NEFL, NELFA, NEMF, NFATC3, NFE2L3, NFIA, NFIC, NFIL3, NFIX, NFKB1, NFKBIL1, NHLRC2, NHLRC3, NICOL1, NID1, NIN, NINJ1, NIPBL, NLGN2, NLN, NLRP1, NME6, NOC2L, NOL4L, NOL8, NONO, NOP9, NOS3, NOTCH2, NPC2, NPDC1, NPEPPS, NPLOC4, NPM1, NPPC, NPTX2, NQO1, NR2C2, NR2F6, NR3C2, NR4A1, NR6A1, NRAS, NRBP1, NRIP1, NRP1, NRP2, NSD1, NSF, NSMAF, NSMF, NSUN3, NSUN4, NTN1, NTN4, NUAK1, NUCKS1, NUCLEOLIN, NUDCD1, NUFIP2, NUMB, NUP155, NUP210, NUP214, NUP37, NUP42, NUP50, NUP58, NUP98, OAS3, OBSL1, ODC1, OGFOD1, OGFR, OGT, OIP5, OLFM3, ONECUT2, ORAI1, ORAI2, ORC6, ORMDL3, OS9, OSBP, OSBPL3, OTUB1, OTUD4, OTUD7B, OTULIN, OXA1L, PABIR1, PABIR2, PABPC4, PABPN1, PACS1, PADI2, PAFAH1B1, PAFAH1B2, PAG1, PAGR1, PAK2, PALM, PALM2AKAP2, PAM, PAQR3, PARP16, PAWR, PAXX, PBDC1, PCBD1, PCBP1, PCDH9, PCGF2, PCGF5, PCNX3, PCSK6, PCSK7, PDCD10, PDCD11, PDCD2L, PDE4D, PDE4DIP, PDGFA, PDHB, PDIA6, PDIK1L, PDK4, PDRG1, PDS5A, PDXDC1, PDZD8, PEA15, PEAK1, PEDS1, PEG10, PER1, PERP, PFN1, PGAM5, PGAP6, PGBD1, PGD, PGK1, PGLYRP2, PGRMC1, PGRMC2, PHACTR4, PHC3, PHF12, PHF19, PHF20, PHF3, PHGDH, PHIP, PHKA1, PHLDA3, PI4K2B, PI4KB, PICALM, PIDD1, PIGC, PIGS, PIK3C2A, PIK3C2B, PIK3CB, PIK3CG, PIK3R2, PIK3R5, PILRB, PIM3, PINK1, PIP4K2B, PIP4P1, PKD1, PKDCC, PKN1, PLA2G15, PLAG1, PLAGL1, PLAGL2, PLAUR, PLEC, PLEKHA1, PLEKHF2, PLEKHH1, PLEKHM2, PLK1, PLK3, PLOD1, PLOD3, PLPBP, PLPP3, PLS3, PLSCR4, PLXNA1, PLXNA2, PLXNA4, PLXNB2, PM20D2, PML, PNISR, PNKD, PNPLA2, PNPLA6, POLD1, POLD3, POLDIP2, POLL, POLR1B, POLR2B, POLR2D, POM121C, POMGNT1, POMK, POMT2, POU2F1, PPFIBP1, PPFIBP2, PPHLN1, PPIH, PPIL1, PPIL4, PPIP5K2, PPM1F, PPM1G, PPM1K, PPME1, PPP1CB, PPP1CC, PPP1R11, PPP1R12A, PPP1R12C, PPP1R14C, PPP1R15A, PPP1R18, PPP1R21, PPP1R9A, PPP2R2D, PPP2R5A, PPP2R5D, PPP3CB, PPP4C, PPP4R1, PPP4R3B, PPP5C, PPP6C, PPP6R1, PPP6R2, PPP6R3, PPRC1, PPTC7, PRCP, PRDM13, PRDM4, PRDX4, PREP, PRKAA1, PRKAB2, PRKACA, PRKAR1A, PRKAR2A, PRKAR2B, PRKCA, PRKCE, PRKCSH, PRKD3, PROSER1, PRPF19, PRPF31, PRPF40A, PRPF6, PRPF8, PRPS2, PRR3, PRRC1, PRRC2B, PRRT2, PRSS36, PRSS56, PRXL2A, PSAT1, PSMB5, PSMC4, PSMD2, PSMD3, PSMD9, PTAR1, PTBP1, PTBP3, PTEN, PTGDR, PTGFRN, PTP4A2, PTPN12, PTPN18, PTPN3, PTPRB, PTPRJ, PTPRK, PUF60, PUM1, PURA, PURB, PXN, PXYLP1, QKI, QPCT, RAB10, RAB11A, RAB11B, RAB11FIP1, RAB11FIP2, RAB11FIP3, RAB11FIP5, RAB14, RAB15, RAB1A, RAB1B, RAB22A, RAB23, RAB3B, RAB3GAP2, RAB40B, RAB40C, RAB4A, RAB7A, RABEP1, RABGAP1, RABL6, RACGAP1, RACK1, RAD1, RAD51, RAD51B, RAD51C, RAI1, RAI14, RALGPS2, RAMAC, RANGAP1, RAP2C, RAPGEF1, RAPGEF3, RARS1, RASIP1, RASSF5, RASSF8, RAVER1, RAVER2, RB1CC1, RBAK, RBBP6, RBBP7, RBFOX2, RBL1, RBL2, RBM12, RBM12B, RBM14, RBM15B, RBM22, RBM23, RBM28, RBM4, RBM42, RBPMS2, RBSN, RC3H1, RC3H2, RCAN1, RCC1, RCE1, RCOR1, RDH10, RECK, REG3G, REPIN1, RERE, REST, REV3L, REXO2, RFC3, RFK, RGS19, RGS4, RGS5, RHBDD2, RHBDD3, RHOBTB1, RIC1, RIF1, RIMKLB, RIMS3, RIN2, RIOK3, RMDN1, RMND1, RMP64, RNF103, RNF111, RNF123, RNF144B, RNF152, RNF157, RNF19A, RNF19B, RNF20, RNF213, RNF217, RNF24, RNF31, RNF38, RNF8, RNH1, RNMT, RNPEP, RNPEPL1, RORA, RPA1, RPA2, RPAP1, RPL32, RPL35, RPL36, RPL4, RPL5, RPL8, RPN1, RPP14, RPRD1B, RPS14, RPS18, RPS25, RPS3, RPS5, RPS6KA3, RPS6KA5, RPS6KB1, RRAGC, RRP12, RSBN1, RSL1D1, RSU1, RTCB, RTL6, RTL8B, RTL8C, RTN3, RUBCN, RUNX1, RUNX1T1, RUSC1, RUSF1, RWDD1, RXYLT1, S1PR1, SACM1L, SAE1, SALL1, SAMD4A, SARM1, SARS2, SART1, SAV1, SBDS, SBNO1, SCAF1, SCAF4, SCAF8, SCAI, SCAMP2, SCAMP3, SCAMP4, SCAP, SCARB1, SCARF2, SCD, SCG2, SCML1, SCML2, SCOC, SCRIB, SDCBP, SEC13, SEC14L1, SEC22C, SEC23A, SEC24B, SEC24C, SEC24D, SEC31A, SEC61A1, SECISBP2L, SEL1L, SEMA3C, SEMA6B, SEMA6D, SEMA7A, SEPHS2, SEPSECS, SERF2, SERPINE1, SERPINH1, SERTAD3, SESN2, SETD1A, SETD1B, SETX, SF1, SF3A1, SF3A2, SF3A3, SF3B3, SFPQ, SFT2D2, SFT2D3, SFXN5, SGMS2, SGO1, SGPP2, SGSM3, SH2B3, SH2D3C, SH3BGRL2, SH3BP4, SH3BP5, SH3D19, SH3GLB1, SH3PXD2A, SH3TC1, SHANK2, SHCBP1, SHISA4, SHISA5, SHOC2, SIAH2, SIGMAR1, SIK1, SIK3, SIL1, SINHCAF, SIPA1L1, SIPA1L2, SIRT4, SIX4, SKI, SLC16A13, SLC16A3, SLC18A2, SLC19A2, SLC1A4, SLC1A5, SLC20A1, SLC20A2, SLC22A31, SLC25A10, SLC25A22, SLC25A24, SLC25A36, SLC25A38, SLC25A39, SLC29A2, SLC29A3, SLC2A3, SLC2A8, SLC30A7, SLC33A2, SLC35A4, SLC35B2, SLC35D4, SLC35F6, SLC35G1, SLC35H1, SLC38A1, SLC39A1, SLC39A10, SLC39A3, SLC39A4, SLC39A6, SLC41A2, SLC52A2, SLC5A3, SLC61A1, SLC6A8, SLC6A9, SLC71A1, SLC71A2, SLC7A1, SLC7A6, SLC9A1, SLC9A6, SLIT2, SLMAP, SMAD4, SMAD5, SMAD7, SMARCA5, SMARCC2, SMARCE1, SMG1, SMIM13, SMPD1, SMURF2, SNAPC5, SNCG, SNRK, SNRNP200, SNRPB, SNX12, SNX16, SNX5, SNX6, SNX8, SOBP, SOCS7, SOD2, SON, SORL1, SOWAHC, SOX11, SP1, SPAG9, SPAST, SPATA13, SPATA2, SPATA33, SPATS2, SPATS2L, SPCS3, SPDL1, SPEN, SPINT2, SPPL2B, SPPL3, SPRED1, SPRTN, SPRY1, SPRY2, SPRY4, SPTAN1, SPTBN1, SPTBN2, SPTBN4, SPTBN5, SPTY2D1, SQLE, SQSTM1, SRCAP, SREK1, SRM, SRP72, SRPX, SRRM2, SRSF1, SRSF11, SRSF2, SRSF3, SSRP1, ST6GAL1, ST6GALNAC2, ST6GALNAC4, STAM, STAMBPL1, STARD7, STARD8, STAT2, STAU2, STK33, STK38, STK40, STOM, STRIP1, STRN4, STT3A, STX16, STX1A, STYX, SUCLG1, SUFU, SUGT1, SULF2, SUN1, SUN2, SUPT5H, SUZ12, SVIP, SYDE1, SYNGAP1, SYNJ1, SYNRG, SYPL1, SYS1, SYVN1, TAB2, TACC1, TACC3, TAF6, TAGLN2, TANGO6, TAOK2, TAP2, TAPBP, TARBP2, TBC1D12, TBC1D13, TBC1D25, TBC1D8, TBC1D9B, TBCC, TBCEL, TBKBP1, TBL1X, TBL1XR1, TCFL5, TCIRG1, TCP1, TDP2, TDRKH, TENT2, TEPSIN, TEX261, TFAP2A, TFIP11, TFRC, TGFB1, TGFBR2, TGFBR3, TGIF2, THBD, THEM6, THOP1, THRA, THRB, TICRR, TIE1, TIMM13, TIMM22, TIMMDC1, TIMP2, TIMP3, TIPARP, TK1, TLE2, TLE3, TLE4, TLK1, TLN1, TLNRD1, TM4SF1, TM7SF2, TM9SF1, TM9SF2, TMBIM1, TMBIM6, TMCC1, TMED2, TMED3, TMED4, TMEM100, TMEM101, TMEM109, TMEM11, TMEM115, TMEM121, TMEM123, TMEM126A, TMEM126B, TMEM134, TMEM145, TMEM167B, TMEM170A, TMEM183A, TMEM184B, TMEM216, TMEM250, TMEM255A, TMEM259, TMEM268, TMEM39B, TMEM41A, TMEM43, TMEM44, TMEM63B, TMEM94, TMTC3, TMX2, TNFAIP1, TNFRSF10B, TNFRSF10D, TNFRSF11A, TNFRSF12A, TNFRSF14, TNFRSF1B, TNFRSF21, TNIP2, TNK2, TNPO1, TNPO2, TNPO3, TNRC18, TNRC6B, TNRC6C, TNS3, TOB1, TOB2, TOGARAM2, TOMM20, TOMM34, TOP2A, TOP2B, TOP3A, TOR1AIP1, TOR4A, TOX4, TP53, TP53BP2, TP53I11, TPD52, TRABD, TRAF3, TRAF5, TRAF7, TRAK1, TRAP1, TRAPPC1, TRIAP1, TRIB1, TRIM11, TRIM26, TRIM35, TRIM44, TRIM56, TRIM7, TRIM71, TRIM8, TRIP12, TRMT6, TRPC4AP, TRPM4, TRPM7, TRPS1, TRRAP, TRUB2, TSC22D1, TSC22D2, TSC22D3, TSHZ1, TSLIG3A, TSPAN14, TSPAN3, TSR1, TTC17, TTC19, TTC31, TTLL12, TTLL3, TTYH3, TUBA1A, TUBA1B, TUBA1C, TUBB, TUBB4B, TUBGCP3, TUBGCP4, TULP4, TUSC3, TWSG1, TXLNA, TXN2, TXNRD3, TYW2, U2AF2, UBAC1, UBAP1, UBE2C, UBE2D2, UBE2D3, UBE2J1, UBE2K, UBE2M, UBE2Q1, UBE2R2, UBE2T, UBE4A, UBFD1, UBL3, UBN1, UBN2, UBOX5, UBQLN2, UBR3, UBR4, UBR5, UBTD1, UBXN11, UBXN7, UCKL1, UHMK1, UNG, UPF2, UQCC1, URB1, URB2, UROD, USF3, USP11, USP14, USP15, USP19, USP3, USP34, USP42, USP6NL, UTP15, UTP18, UTP25, UTP3, UTRN, VCAN, VCP, VCPIP1, VDAC1, VEZT, VGLL4, VIRMA, VMA12, VMA21, VMP1, VPS13D, VPS25, VPS26C, VPS33B, VPS37C, VPS4A, VPS51, VPS53, VPS72, VRK3, VTA1, WASF2, WASHC5, WBP1, WDFY4, WDHD1, WDR35, WDR43, WDR54, WDR6, WDR73, WDR89, WDR91, WEE1, WLS, WNT3A, WSB1, XPO1, XPO7, XPR1, XRCC3, XRN1, XRN2, XYLT2, YAF2, YEATS2, YIF1B, YIPF3, YIPF5, YIPF6, YKT6, YRDC, YTHDC1, YTHDF1, YTHDF2, YWHAB, YWHAH, ZBED1, ZBED4, ZBED5, ZBTB10, ZBTB17, ZBTB20, ZBTB22, ZBTB3, ZBTB34, ZBTB37, ZBTB38, ZBTB39, ZBTB45, ZBTB47, ZBTB8A, ZC3H11A, ZC3H7B, ZC3HAV1L, ZCCHC2, ZCCHC3, ZDHHC12, ZDHHC16, ZDHHC24, ZDHHC4, ZDHHC8, ZFAND6, ZFHX3, ZFHX4, ZFP36, ZFP36L1, ZFP36L2, ZFP91, ZFPM2, ZFYVE26, ZHX1, ZIC5, ZMAT3, ZMYM2, ZMYM3, ZMYND8, ZNF142, ZNF148, ZNF217, ZNF25, ZNF267, ZNF277, ZNF284, ZNF326, ZNF362, ZNF367, ZNF428, ZNF503, ZNF506, ZNF510, ZNF512B, ZNF521, ZNF566, ZNF580, ZNF587, ZNF592, ZNF599, ZNF606, ZNF618, ZNF621, ZNF622, ZNF623, ZNF627, ZNF629, ZNF638, ZNF678, ZNF680, ZNF687, ZNF697, ZNF703, ZNF710, ZNF711, ZNF732, ZNF780B, ZNF827, ZNF844, ZNF85, ZNHIT3, ZNRF2, ZNRF3, ZRANB1, ZSWIM8, ZSWIM9, ZYG11B, ZYX
Column: oncotarget-08-96154-s004.xls-Targets-HG-IEN_vs_NM-Unnamed_1
Caption: were related to ‘microRNAs in cancer’, ‘proteoglycans in cancer’, ‘hepatitis B’ and ‘cell cycle’ (**Supplementary Table 4**)

Genes (369): AAR2, ABCC1, ACACA, ACIN1, ACSL4, ACTN4, ADAM17, ADORA2A, AFMID, AGBL4, AHCTF1, AKAP10, AKAP9, ALKBH5, AMBRA1, ANKRD11, ANKRD27, ANKRD52, ARFRP1, ARID1A, ARMC8, ARVCF, ASB1, ASH2L, ATN1, BAZ1B, BCAR3, BCL2L11, BCL2L2, BCL6, BDNF, BLCAP, BLOC1S6, BOC, BRSK1, BRWD1, BSCL2, BST2, BTF3, BTG2, CACNG8, CAMK2N1, CANT1, CAPRIN1, CBX4, CBX5, CCDC9B, CCKAR, CCKBR, CCNT2, CCT6A, CEBPB, CELF1, CHAC1, CHMP2A, CHPF2, CLSTN1, CNN2, CNOT12, CNST, CREB3L2, CRHR2, CRY2, CSDE1, CSPG5, CTDNEP1, CTSD, CYREN, DAP, DCAF15, DDX17, DDX21, DDX3X, DDX42, DDX5, DHRS13, DHX9, DIPK1B, DLGAP5, DMPK, DMWD, DNA2, DNM2, DYDC1, EEF1A1, EEF1D, EEF2, EHMT1, EIF4A1, EIF4G1, ENAH, ENDOD1, ENTREP3, EP300, ERF, ERLIN2, ESRRA, ETV3, EVC, EXOC7, EXT1, F10, FAM219B, FAT1, FBXL19, FBXO30, FBXO45, FDXR, FEM1B, FIBCD1, FKBP10, FKBP5, FRMD4A, FUNDC2, GABBR1, GABRA6, GAS2L1, GCC1, GFER, GGA3, GIGYF1, GLIS3, GNAI2, GNS, GOLGB1, GPATCH3, GRK3, GRM4, GSK3B, GSN, H2AX, H4C5, HDGF, HEATR6, HIPK3, HMGB2, HNRNPA1, HNRNPDL, HNRNPF, HNRNPUL1, HOXD10, HSPA12A, HSPA1A, HSPA1B, HSPA9, HTR2C, IFT54, IGF1R, IGF2R, ILKAP, INPP5A, IPMK, IPO9, IRAK1, IRF4, JMJD4, KCTD2, KDM3B, KDM6B, KHSRP, KIF5A, KIF6, KLHL21, KLHL24, KMT2B, KMT2D, KRABD5, KRTAP12-2, LANCL1, LBX2, LDLRAD4, LENG8, LIFR, LIMA1, LIMD2, LRRC41, LSM14B, LSM4, LSM7, MACF1, MAFB, MAOA, MAP1S, MAP2K4, MAP3K14, MAP3K9, MAP4, MAZ, MBD3, MDM2, MEX3C, MINK1, MLEC, MMD, MNT, MOV10, MPHOSPH9, MRPL51, MTMR3, MYH9, MYLIP, NCOA3, NCSTN, NDC1, NDE1, NEMP1, NFIC, NFXL1, NPDC1, NR1H2, NR3C1, NRBP1, NSD2, NTRK3, NUSAP1, OPA3, OTUD5, OTUD7B, PABPN1, PALM2AKAP2, PALM3, PARG, PARP1, PAX5, PAXIP1, PDCD4, PDE4D, PGD, PHACTR2, PHF20L1, PIK3C2B, PIP4K2B, PIP4K2C, PKDCC, PKMYT1, PLEKHG3, PLRG1, PM20D2, POLR2E, POLR2F, POMC, PPP1CC, PPP1R12C, PPP1R16B, PPP1R37, PPP3R1, PPP4R3A, PPT1, PRDM4, PRDX2, PRKAA1, PRR14L, PSAP, PSD, PTP4A1, RAB11FIP1, RAB12, RAN, RAPGEF1, RBM5, RBM6, REPIN1, RFC5, RFWD3, RGS2, RHOC, RNASET2, RNF168, RNF169, RNF19A, RNF4, RORA, RPA1, RPS3, RPS4Y1, RPS6KB1, RPTOR, RRP1, SAMD4A, SCAF4, SCAMP2, SEC16B, SEPHS2, SFPQ, SH2B1, SH3BP2, SH3PXD2A, SIGMAR1, SKP2, SLC25A12, SLC39A14, SLC6A2, SLK, SMAD7, SMC1A, SMC5, SMCHD1, SNRNP70, SNX8, SOBP, SON, SOS1, SOX11, SPECC1L, SPEN, SPRYD4, SRA1, SSR2, SSX2IP, ST6GAL1, SUCLG1, SUPT16H, SYNCRIP, SYPL1, TAF13, TAF15, TBC1D22A, TBL1X, TCTN3, TGM2, TIPARP, TLE3, TMEM222, TMEM268, TNFAIP3, TOPORS, TOR1AIP2, TP53INP1, TPM4, TPRG1L, TRAF2, TRAF4, TRAP1, TRIM11, TRIM41, TRIM47, TRPC4AP, TTYH3, TUFM, TXLNA, UBL3, UHRF1, UNC5B, UPF1, UQCC1, UQCR10, USF2, VAPB, VEGFA, VEZF1, VPS13B, WDR13, WDR31, WDR46, WEE1, WNT4, XPC, ZBTB34, ZBTB43, ZFR, ZMYM4, ZNF275, ZNF408, ZNF445, ZNF460, ZNF689, ZNF746, ZNRF3, ZSWIM9
Column: oncotarget-08-96154-s004.xls-Targets-HG-IEN_vs_NM-Unnamed_3
Caption: were related to ‘microRNAs in cancer’, ‘proteoglycans in cancer’, ‘hepatitis B’ and ‘cell cycle’ (**Supplementary Table 4**)

Genes (541): AAK1, ABHD10, ABHD3, ABI1, ABL2, ABT1, ACTG1, ACTR3, ADAR, AFF4, AKAP10, AKIRIN1, ANGEL2, ANKIB1, ANKRD17, ANKRD29, ANLN, AREL1, ARF6, ARFGEF2, ARL8B, ARMC8, ASXL1, ASZ1, ATAD1, ATF7IP, ATG4D, ATL3, ATOSA, ATP11B, ATP13A3, ATP5MC3, ATP6V1C1, ATXN7L3B, B2M, B4GALT3, BAZ2B, BBS10, BCL10, BCL2L11, BCOR, BNIP3, BOD1L1, BRWD3, BTBD3, BTG3, C1orf21, C21orf91, C5orf15, CALM1, CALU, CAMSAP1, CAMSAP2, CANX, CAPRIN1, CAPRIN2, CAPZA1, CASP7, CASP8, CBX5, CBX7, CBY1, CCDC88C, CCL4, CCND1, CCNE1, CCNH, CCNL1, CCP110, CCSAP, CCT6B, CCT8, CD109, CD200R1, CD2AP, CD80, CD82, CD84, CDC23, CDK12, CDK13, CDK6, CDKN1B, CELF1, CFAP97, CHD6, CHD9, CHSY1, CLCC1, CLOCK, CNEP1R1, CNGB3, CNOT1, CNOT3, CNOT8, CPSF6, CRLS1, CRY2, CSDE1, CTSA, CWC22, CXCL3, CYRIB, CYSLTR1, DCTN6, DDB1, DDHD1, DENND4C, DIMT1, DNAJB4, DTL, DUSP2, DYRK3, ECHDC1, EDEM3, EEF1A1, EFCAB14, EGLN3, EIF2A, EIF4G3, ELK3, ELK4, ELOC, ELOVL1, ELOVL5, ENPP1, EOGT, EP300, EPAS1, EPC2, ERI1, ERI2, EXOC5, EYA1, EYA4, FAF1, FAM117B, FAM13B, FAM168A, FAM217B, FAM91A1, FASTKD1, FBXL3, FBXO11, FDX1, FER, FGF13, FKTN, FNBP4, FNDC3A, FNDC3B, FNIP1, FNIP2, FOXK1, FRMD6, FRS2, FRYL, FYRD1, G3BP1, GABPB1, GDF11, GGA2, GIGYF2, GLO1, GLOD4, GM2A, GMCL1, GOSR1, GPCPD1, GPI, GPR63, GPR65, GSPT2, GSTCD, GTF2A1, GTF2H3, GTPBP8, HARS2, HAUS2, HDAC3, HDLBP, HELZ, HERPUD1, HEXB, HMCN1, HMGCLL1, HMGCS1, HNF1B, HOMER2, HPS3, HSP90B1, HSPA4L, IDS, IER3, IFIT5, IGF2, IGF2BP3, IGFLR1, IL21R, IL6ST, IRF4, IRF9, ITGAV, JPT1, KBTBD2, KCNAB2, KCNH5, KIF14, KIF5B, KLF10, KLF12, KLHDC10, KLHL15, KLHL20, KLHL42, KMT2A, KRAS, LAPTM4A, LARP4, LATS1, LDLR, LIN28B, LIPT1, LRP12, LRR1, LZIC, MACF1, MACIR, MACROD2, MAML1, MAN1A1, MAN1A2, MAP3K1, MAP3K2, MAP3K8, MAP9, MAPK1, MAT2B, MAVS, MBNL1, MCFD2, MCL1, MCM4, MDM2, MED17, MED28, MED6, MFSD8, MIB1, MIS12, MKLN1, MLH3, MMAA, MMGT1, MMUT, MPRIP, MPZL1, MR1, MRPS16, MTBP, MTDH, MTMR10, MTMR12, MTR, MXI1, MYLIP, MYO1D, MYO5A, NAMPT, NANP, NAPB, NARS1, NBAS, NBN, NCAPG, NEK7, NFAT5, NFE2L2, NFIB, NFYC, NGLY1, NMI, NOTCH2, NPAT, NRBP1, NRDC, NRDE2, NSD3, NSUN6, NUDT22, NUP155, NUP188, NUP43, NUP58, NXPE3, OLFM4, ORC5, OSMR, OTUD4, PAFAH1B3, PALM2AKAP2, PALS1, PANK3, PBRM1, PCBP1, PCDHGA1, PCMTD2, PDE4B, PDE7A, PDZD2, PELI1, PELO, PERP, PEX5L, PFDN2, PGD, PGM2, PHF10, PHF12, PHF6, PHLDA1, PHLPP2, PIK3C2A, PIK3C2B, PIP5K1A, PKN2, PLAA, PLAG1, PLEK, PLEKHF2, PNISR, POPDC1, POU2F1, PPM1L, PPP2CB, PPP3CC, PPP3R1, PPTC7, PRKDC, PRP4K, PRPF8, PRRC2C, PRRG4, PRUNE2, PSMA3, PTBP1, PTEN, PTP4A1, PTPN4, RAB11A, RAB21, RAB3IP, RAD21, RAD51D, RAPGEF2, RASA1, RASSF8, RBM12, RBM12B, RBM26, RBM27, RESF1, REST, REV3L, RFX7, RGMB, RHOBTB3, RICTOR, RIMOC1, RMND5A, RNF138, RNF38, RNH1, RO60, RORA, RPS6KA4, RRAGD, RRM2B, RSF1, RUFY2, SAMD8, SAMTOR, SBNO1, SC5D, SDE2, SEL1L3, SELENOI, SEMA4B, SEMA7A, SETD7, SFPQ, SH2B3, SH3GLB1, SHLD3, SHROOM3, SIPA1L1, SIX4, SLBP, SLC16A7, SLC17A7, SLC25A3, SLC25A32, SLC25A36, SLC25A38, SLC35E2B, SLC36A1, SLC38A2, SLC41A2, SLC4A7, SLC67A2, SMAD9, SMARCA1, SNIP1, SNN, SNTB2, SNX13, SOCS4, SOS1, SOWAHC, SOX5, SP2, SPPL2A, SPPL3, SPRYD7, SQLE, SRSF1, SRSF6, SS18L1, SSH1, ST8SIA4, STK35, STK38, STK39, STMN1, STYX, SUCO, SURF4, SUZ12, SYNCRIP, SYNJ1, SZRD1, TAOK1, TARDBP, TCF20, TDG, TEF, TENT4B, TGDS, THUMPD1, TICRR, TIGAR, TMEM127, TMOD3, TMPO, TNFAIP3, TNFSF13B, TNIP2, TNPO1, TNRC6A, TNRC6B, TOMM20, TP53INP1, TRIM23, TRIP12, TRMT13, TRMT9B, TRPS1, TRUB1, TSNAX, TSPAN14, TSPYL1, TTC17, U2SURP, UBE2A, UBE2J1, UBE2W, UBE4A, UBN2, UBR5, UBTD2, ULK1, UMAD1, UNKL, USP34, UTP15, UTRN, VAPA, VAPB, VHL, VMA21, VPS13D, WDR47, WWP1, XIAP, XPOT, XRN1, XRN2, YES1, YLPM1, YOD1, YY1, ZBTB10, ZC3H11A, ZC3H12C, ZCCHC8, ZDHHC3, ZFAND5, ZFC3H1, ZFP36, ZFP36L1, ZFP91, ZFYVE1, ZFYVE16, ZFYVE21, ZKSCAN1, ZKSCAN8, ZMAT3, ZMYM3, ZNF148, ZNF207, ZNF248, ZNF254, ZNF267, ZNF43, ZNF430, ZNF561, ZNF562, ZNF585B, ZNF614, ZNF624, ZNF644, ZNF652, ZNF664, ZNF678, ZNF680, ZNF684, ZNF689, ZNF708, ZNF789, ZNF845, ZYG11B
Column: oncotarget-08-96154-s004.xls-Targets-HG-IEN_vs_NM-Unnamed_5
Caption: were related to ‘microRNAs in cancer’, ‘proteoglycans in cancer’, ‘hepatitis B’ and ‘cell cycle’ (**Supplementary Table 4**)

Paper: PMC5707088 (part 11 of 17)
